Source: Rummagene, which extracts columns of genes from supplementary tables. Genes are given as human symbols even where the study used another organism, and not in the table's order.

Genes (6): MSH6 PMS2 CD274 MLH1 MSH2 ERBB2
Column: bjmg-28-1-bjmg-2025-0008.nxml-Table_1-Antibody_rtu

Paper: PMC12588065
